Paper: PMC5561020
Source: Rummagene, which extracts columns of genes from supplementary tables. Genes are given as human symbols even where the study used another organism, and not in the table's order.

Column: 41598_2017_Article_9122.nxml--Gene_Symbol
Caption: cells culture supernatants, including CXCL1, IL-6, CXCL8, IL-27 and CCL2, whereas thrombin slightly decreased CD15**4**  The microarray data of CXCL1, IL-6, CXCL8, IL-27, CCL2 and CXCL8 in the different grades of NP tissues(Grade 2 vs Grade 3)Fold changeIL6IL27CCL2CXCL8CXCL1
Genes (5): CCL2, CXCL1, CXCL8, IL27, IL6
